Paper: PMC10652520
Gene lists read by software from the paper's tables and supplementary files (Rummagene). Names were converted to human gene symbols, whatever the organism studied; row order is not kept.

Column: 12864_2023_Article_9798.nxml--Candidate_Nearest_gene
Caption: (Table 5), and the remaining 24 significant SNPs were related to clutch traits (Table **6**)  GWAS and annotations of suggestive SNPs for the clutch traitsIFNGPPFIA2GPCPD1SMYD3SLC4A4CAMK2DANK2RASAL2FGF12PLD1MEGF11MAP2K1SUCLG2VWA8HTTPKLRSOX8MSANTD1PAWRASRGL1PLCL1CACNA2D3SKOR2
Genes (23): ANK2, ASRGL1, CACNA2D3, CAMK2D, FGF12, GPCPD1, HTT, IFNG, MAP2K1, MEGF11, MSANTD1, PAWR, PKLR, PLCL1, PLD1, PPFIA2, RASAL2, SKOR2, SLC4A4, SMYD3, SOX8, SUCLG2, VWA8

Column: 12864_2023_9798_MOESM2_ESM.xlsx-Table_S6-Unnamed_2
Caption: In this study, we whole-genome re-sequenced 399 chicken samples. A total of 2.**1**  Additional file 2: Table S1. The clean data details of resequencing samples. Table S2. Mapping details of resequencing samples. Table S3. Distribution of SNPs after LD pruned. Table S4. Estimates of genetic correlations between clutch traits g using the relationship matrix that blends genomic information. Table S5. GWAS significant SNPs. Table S6. Annotations of GWAS significant SNPs. Table S7. The relationship between SNP genotypes with phenotypes. Table S8. The results of KEGG analysis. Table S9. The results of GO analysis
Genes (120): ABCA2, ABHD6, ADGRB3, ANK2, APRT, ARF4, ARMH3, ASB1, ASRGL1, ATP6V1C1, BANP, BORA, BRS3, C1orf21, C8A, CACNA2D3, CACTIN, CAMK2D, CDC26, CEP350, CFAP20DC, CGRRF1, CKS1B, CLIC3, CNTN1, COP1, CSMD2, DCAF13, DCTN6, DIRAS1, ELAVL1, ENOX1, EVI5, FAT4, FGF12, FGF13, FLAD1, FMN1, FMO3, FNDC3B, FOXK1, FRMD4A, GALNS, GIPC3, GPAM, GPCPD1, GRID1, GRIP2, GTF2E2, HMG20B, HPS6, HTATSF1, IFNG, IGDCC3, IGDCC4, LAMA4, MAD1L1, MAP2K1, MAP4K5, MAPK8, MDGA2, MEF2D, MEGF11, NDUFB5, NEDD9, NELL2, ONECUT3, OXR1, PAPPA2, PAWR, PDZD8, PEX16, PIK3AP1, PLCL1, PLD1, PLEKHD1, PPFIA2, PPP2R5C, PRPF4, PRRX1, PTPN20, PYGL, RASAL2, RET, RGS8, RIMS2, SDK1, SHC1, SKOR2, SLC16A10, SLC31A1, SLC39A3, SLC4A4, SMAD9, SMIM18, SMYD3, SPATA16, SPTLC2, ST8SIA5, STAU2, SUCLG2, SUPT6H, SYN3, TBXA2R, TDRD1, TIMP3, TIPIN, TMTC2, TNFRSF13B, TNKS, TOX, TRIM67, TRIM9, TXNRD3, USP13, VWA2, WASF1, WRN, ZFPM2, ZNF292
